Source: Rummagene, which extracts columns of genes from supplementary tables. Genes are given as human symbols even where the study used another organism, and not in the table's order.

Genes (7): OAT, PCK2, GLUD1, KLK15, PANK1, TYRP1, PANK2
Column: ppat.1006094.s010.docx-0-Protein_abbreviation
Caption: in ookinete to oocyst transition with a block in transmission. See Fig 8 and **S3 Table**  Phenotypic summary of all the metabolic mutants generated in this study.(DOCX)  Click here for additional data file

Paper: PMC5189940
